Gene lists read by software from the paper's tables and supplementary files (Rummagene). Names were converted to human gene symbols, whatever the organism studied; row order is not kept.

Genes (5): CCL17, CCL2, CCL5, CCL8, CXCL10
Column: OMCL2014-693680.nxml--Unnamed_0
Caption: RANTES, MCP-2, Eotaxin-1, and TARC showed significantly or borderline significantly higher levels of TAS (**Table 3**)  Concentrations of TAS by tertiles of chemokinesLow tertileGRO-αIL-8IP-10MCP-1RANTESMCP-2Eotaxin-1TARC

Paper: PMC4164799
